Gene lists read by software from the paper's tables and supplementary files (Rummagene). Names were converted to human gene symbols, whatever the organism studied; row order is not kept.

Genes (5): PDP1, MDP1, PDPR, MAP7D3, PDP2
Column: 41598_2025_Article_99495.nxml-Table_1-Samplename

Paper: PMC12041568
